Paper: PMC6336687
Gene lists read by software from the paper's tables and supplementary files (Rummagene). Names were converted to human gene symbols, whatever the organism studied; row order is not kept.

Column: 41388_2018_435_MOESM9_ESM.xlsx-Sheet1-List_of_LC-MS_MS
Caption: and ~ 200 proteins were observed in both groups simultaneously (Fig. 3e, f, Table **S1**)  List of LC-MSMS
Genes (286): HNRNPF, PHB1, RPL10, MRPL39, SRSF2, EZH2, LONP1, RPS20, H1-10, ANP32A, DDX28, ANP32E, PBRM1, RPS8, DDX24, RFC4, GTPBP6, BAZ1B, MRPL46, LMO7, RPL7L1, AURKB, OGT, FBL, TJP1, DHCR24, SLC4A1AP, ALYREF, NUCLEOLIN, TRAM1, PRPF19, TCP1, RO60, ERAL1, ATAD3A, GTPBP10, GTF3C1, SNRPB2, PCNA, MACROH2A1, MRPL44, HNRNPC, RCN2, GTF3C4, PURA, FASN, TPR, SRSF6, TSR1, ACSL5, EBNA1BP2, BMS1, PRPF4, SARS2, ITPR3, YWHAZ, PRPF6, SUPT16H, RPS16, RPL13, TEFM, CHD1, ARID1A, PAF1, EPPK1, SSB, TP53, RPL21, PNO1, TBL3, UPF1, DDX18, EEF1A1, AP2A2, SUPT6H, THRAP3, EIF2AK2, GNL3L, ACTL6A, HNRNPA0, BUD23, MYH14, DPM1, RNMT, PRPF8, MYO1C, THOC2, GNL3, AIMP1, NARS2, IQGAP1, HSPA5, NPM1, MTERF3, NGDN, SYNCRIP, FAM120A, SLC25A11, PABPC1, MRPL2, TCOF1, SUPT5H, RPS6, RBM25, NCBP1, MATR3, ABCF2, MYO1D, MYH9, SPOUT1, IGHMBP2, POLR1C, CDK12, TMPO, CCT4, H4C11, KRT13, PGAM5, VDAC2, HNRNPK, SFPQ, MRPL37, PRRC2C, IGF2BP3, CDC73, GANAB, RPS3, MTCH2, YY1, NUMA1, SNRPA, ELAVL1, DNAJB11, LMNA, MRPL38, SSRP1, GTF3C5, SNRPD1, MRPL28, KRT20, GNAI3, SRSF11, KRT19, CSDE1, KRT8, PURB, FLNB, GNL2, SRSF1, HNRNPD, MRPS31, TOP2A, SPTAN1, PABPN1, U2SURP, SAP30BP, MRPS9, LUC7L3, DNAJC13, XRCC5, RPS3A, KRT2, EIF2S1, TMA16, ATP5F1A, GPC1, PDIA6, SLC12A2, MYH10, TJP2, UTP20, HCFC1, MRPS2, LSG1, SRSF10, CKAP5, TOP1, P4HB, TUBB4B, MYO1B, MKI67, TTBK2, MYO5B, EEF1B2, KIF23, DHX36, DCAF1, CCT3, HNRNPM, DKC1, SPTBN1, ATP5F1C, CTNND1, DECR1, DDX10, LBR, UBB, HNRNPA1, COPA, RPN2, KARS1, TPM4, NIFK, PRKDC, SLC25A3, RALY, RPS10, CHERP, ACTN4, TOP2B, AGK, HSPA1A, RNF2, HSP90AA1, HTATSF1, VCP, ENO1, DDX54, EIF3F, ASPH, HP1BP3, RPSA, FXR1, ATP5F1B, POLR2A, SF3B1, DDX39B, ANP32B, TRA2B, CEMIP, CSNK2A1, CLTC, CD44, PSMA4, RUVBL2, RBM47, WDR3, PTCD3, MOGS, SMAD3, SFXN3, AFG3L2, TOR4A, SF3A1, EEF1D, HSPA8, SNRPN, TFB2M, THAP11, CLDN2, LRWD1, EPHB4, YBX1, SLC25A22, HSP90AB1, SRSF5, H1-2, TUFM, HNRNPAB, UQCRC2, SRRM2, SLC25A6, PPIB, SNRNP200, DBN1, EZR, CCDC47, TFB1M, MRPS22, NUP205, DHX30, RPL6, PDCD11, DDX3X, HNRNPA2B1, DPYSL3, RBMX, RPP30, ARHGAP23, DDX41, KPNA2, MRPS5, ABO, STAU1, RIOX2, FARSA

Column: 41388_2018_435_MOESM9_ESM.xlsx-Sheet1-Unnamed_1
Caption: and ~ 200 proteins were observed in both groups simultaneously (Fig. 3e, f, Table **S1**)  List of LC-MSMS
Genes (606): RPS5, CDK9, TCOF1, BLOC1S6, RBM25, PABPN1, HSPA5, RPL22, ADAR, UTP4, DDX17, KRT2, HNRNPH2, NUDT8, RALA, RPS18, MTDH, FLNA, ZC3H4, DENND2A, WDR82, HP1BP3, ASPH, H3-3B, JMJD1C, KIF4A, RPS3, DDX3X, SRSF1, TMEM97, CAPRIN1, H4C11, CCDC86, RNMT, TMPO, CD44, NIFK, HNRNPC, ILF3, VAMP7, TMOD3, DDX21, POLR2A, MYH14, FLNB, SNRNP200, H2BC26, IMMT, FASTKD2, WDR5, SLMAP, TXNDC5, PRPF19, MRPL17, RPL21, SLC67A1, SYNCRIP, NCOR2, GPC1, RPS24, KHSRP, MSI2, ELOVL1, RPS6, SF3A1, CMPK1, NOP14, TRIM26, RPL36, HNRNPK, SUZ12, XRCC6, EIF1AY, RPS11, DKC1, RFC2, LIMA1, LARP4B, SLC27A4, CPSF7, SPTAN1, TOP1, SRSF11, MED20, RRP9, RPL35A, MND1, CLPX, RPS21, ELOA, GAPDH, P4HB, DDX28, GTPBP6, PHB1, NDUFB10, RPS29, MYH10, SAP30BP, EIF4G1, SPTBN1, RPS16, MRPL47, FBL, NOP56, KRT8, CMAS, SNRPG, PPIH, LSG1, VDAC2, CHP1, LLPH, SNRPB2, TOP2A, RPS20, ZC3H15, MED17, ATP5F1B, CBX4, SRSF10, MRPL49, RPL10A, MACROH2A1, HSPG2, ALDH18A1, CCT7, SCAF4, MGST1, IQGAP1, DECR1, MDC1, MLLT6, UTRN, LMNA, ASCC3, RNF2, EXOSC10, SLC25A6, MRPL50, ALG2, PRRC2C, TUBB4B, NUP153, EPPK1, AP3B1, HNRNPAB, NUP54, NHSL3, USP10, H2AC20, DDX10, TJP1, DDX24, MALSU1, RUVBL2, ERAL1, ANXA2, PRPF3, MFGE8, ITGB4, RPS23, MRPL9, WDR76, DEK, SRP72, MPG, SUPT6H, STAU1, CKAP5, SMARCE1, ZBTB7A, METTL17, TRMT112, H1-2, MRPL22, YWHAZ, POTEE, RPS26, MRPL55, SRSF2, SFPQ, DIDO1, GTF3C1, MRPL32, UTP20, SMC1A, MRPL48, ATP5PO, MYH9, LARS1, RPS10, RPL38, RPL10, ZNF592, EIF2A, TRMT2A, ATP5F1C, EXOSC4, KIF18B, NOC4L, U2SURP, UQCRFS1, NUP50, KPNA2, MTCH2, KRT19, MATR3, MRPL12, ACSL5, RPLP1, IGF1R, RPL32, EIF6, GNL2, HDLBP, SNRPD2, PTDSS1, RPS12, QSER1, YARS2, NACA, TARS2, SKP1, IMP3, MRPL30, ZCRB1, NUP205, UPF1, RPL26, MTERF1, NPM3, TFAM, EIF2S1, TMA16, MRPL1, GNL3, MRPS15, MRPL39, PTBP1, SRSF6, PABPC4, MYO5B, ANP32E, RRBP1, MRPL27, COPA, RBBP4, SFXN3, PPP4R4, CCNK, MYL12A, MRPS2, PPP1CC, EIF3C, NCOR1, TOP2B, PNO1, DDX31, RPS19, ELAC2, MCM7, MCM6, LLGL1, NEFM, SLC25A22, AFG3L2, DDX42, FAM120A, RPL13, DPM1, TFB2M, NUMA1, RCC1, RPL7L1, RANBP2, PDIA5, RPL28, OGT, NARS2, RPL5, TFG, HSP90AB1, SVIL, MKI67, PPM1H, IGF2BP3, EZH2, MSN, NDUFA5, CDK12, MRPS14, MAP4, RPL35, CFL1, MYL6, DDX39B, CAVIN1, DHCR24, LUC7L3, SERPINB11, HNRNPM, RPN2, ATP11B, VCP, ACAD11, MT-ATP6, HK1, NKRF, POLR1G, PPP1R10, RBM47, MRPL16, ERP44, BPTF, HNRNPA1, PRKDC, EIF3F, MRPL57, SLC25A11, UQCR10, HNRNPD, MRPS17, CSNK1D, UQCRC2, SRSF5, SRP9, CCT4, MRPS6, SDC1, DDX41, RPS7, MRPS31, MRPS16, STXBP3, EXOSC3, ARPC4, CHD1, RPL19, CREBBP, HACD3, HSD17B10, CHD3, ZC3H11A, RPL24, H2AZ2, FLOT2, SUPT16H, MRPL33, ANKHD1, POM121C, HNRNPR, HDGFL2, KPNA3, PPP4R2, ARHGEF17, ATP1B1, SNRPN, COX5A, GALNT3, CCDC47, MAGOH, PRRC2A, MRPL53, NUP88, RCL1, GNL3L, KARS1, RIOX2, PCF11, RFC4, SRSF9, LYZ, SEC22B, GNAI3, RPS8, SRRM2, RPLP2, MTCH1, ELAVL1, DDX18, SQSTM1, CANX, HSP90AA1, H1-5, NMT1, DERL1, EIF2AK2, GTPBP10, SMC2, CSNK2A1, NSA2, CBX3, RSBN1L, RPL17, XRCC5, MRPL13, DNAJB12, AHDC1, HNRNPH1, ACOT8, TRIO, FKBP11, PYCR1, MRPS11, TRA2B, AP2S1, RPP25, GPATCH4, STRBP, STRAP, HNRNPF, PPAN, POLR2E, ERH, THAP11, ABT1, RPS3A, ATAD3A, H1-0, EPRS1, AHNAK, POLR2H, LPCAT1, PRDX1, HSPA1A, H2AC4, TFB1M, RPL37A, RAE1, CAPZA2, PBRM1, DNAJA1, TPR, ARF1, NIP7, SRSF3, MRPS7, FXR1, MTFMT, EEF1G, RAD21, SNRPE, WDR43, PPP1CB, RPS15, AGK, NPM1, ABO, ELOB, RPL9, RBM28, RPL30, SDF2L1, SNRPD3, MYO1D, EIF3A, MT-CO2, UBB, GANAB, GADD45GIP1, RNGTT, TRIM56, SLC12A2, MRPL14, SUPT5H, MYO6, RPL27, MRPS23, ME2, H3-7, RPS28, MRPS28, NUP62, WDR12, RPP30, PCMT1, SLX9, FASN, REEP4, RALY, RPS27, TRA2A, KRT20, CCAR1, UBAP2, SLIRP, NUP43, PRDM5, MRPS30, HSPD1, EBNA1BP2, EEF1D, TSR1, DNAJB11, ATAD1, SARS2, PDIA4, DNAJC21, ITPR3, SPOUT1, HCFC1, SRP14, POP7, SNRPD1, FAU, TUFM, H1-10, CIT, EXOSC5, BMS1, HSPE1, MTERF3, MRPL41, CCNL1, CENPV, YEATS2, GLG1, UPF3B, RPL18, RBM3, WNK1, MRPL58, TBL3, SNRPA, RSL1D1, NCBP2, ACTN4, KTN1, NOSTRIN, PGAM5, ACTR3, RANGAP1, CDC73, DDX56, PRPF38B, SSBP1, MRPL24, LSM14B, RPL15, CTCF, TCP1, LACTB, TRMT10C, RPL23, ATP5MG, CPSF6, HSPA8, BAZ1B, BUB3, MRTO4, LGALS4, NHP2, DHX36, SLC25A1, ZFR, CCDC137, USP49, PDIA6, ATP5F1A, TRIM11, RPS17, SF3B5, PDIA3, U2AF2, RPS13, RPSA, RPS14, CSNK2B, SUPT4H1, MTA2, SAMD4A, ATP5F1D, NCBP1, CDK13, MRPL2, MRM1, PABPC1, STON2, OLA1, FARS2, MRPS24, ACTL6A, GNB2, FKBP2, RPS25, SRPK1, YBX1, CLTC, LARP4, RACK1, MRPS21, RUVBL1, COL12A1, PSIP1, GOLGA2, NOLC1, SGPL1, TOR4A, ZNF326, RPS9, RPL18A, PPP1CA, HNRNPA2B1, ENO1, RBMX

Column: 41388_2018_435_MOESM9_ESM.xlsx-Sheet1-Unnamed_2
Caption: and ~ 200 proteins were observed in both groups simultaneously (Fig. 3e, f, Table **S1**)  List of LC-MSMS
Genes (204): MRPS31, MTERF3, DDX10, CHD1, MRPL2, HSPA5, HSP90AB1, SRSF6, ITPR3, EZH2, RALY, EEF1D, PABPN1, TOR4A, SLC25A22, CCDC47, SNRPB2, CD44, KRT19, DDX39B, EIF2AK2, DKC1, RPN2, NUMA1, PHB1, RPS8, BAZ1B, PDIA6, TUFM, PBRM1, DHCR24, MRPL39, GTF3C1, SNRPD1, SLC25A11, TFB2M, TSR1, RPS16, RPL10, AGK, FBL, CSNK2A1, NCBP1, EBNA1BP2, GANAB, SLC12A2, GTPBP10, UTP20, DDX3X, HNRNPA1, VDAC2, SARS2, MYO5B, POLR2A, SLC25A6, RPS20, KARS1, FASN, HNRNPM, RBMX, GNL3L, GNL3, HSPA8, ATP5F1A, GNL2, DDX24, MTCH2, MYH14, NPM1, PNO1, RPP30, TOP1, MRPS2, KRT20, SPTAN1, UBB, RPSA, TMA16, PRRC2C, LUC7L3, DNAJB11, SF3A1, OGT, ATP5F1B, ELAVL1, TBL3, THAP11, DPM1, RPS3, DHX36, UQCRC2, RPL13, CDC73, RUVBL2, SRSF10, HCFC1, PGAM5, SUPT16H, ENO1, RPL7L1, SUPT5H, EPPK1, RNF2, AFG3L2, HSPA1A, MKI67, XRCC5, DDX41, ATP5F1C, FAM120A, SRSF1, KRT2, H1-10, SRSF11, SPTBN1, ASPH, HNRNPK, SUPT6H, PABPC1, TRA2B, SFXN3, EIF3F, CDK12, KPNA2, GPC1, DDX18, MATR3, DECR1, LSG1, RIOX2, EIF2S1, ACSL5, ATAD3A, GNAI3, IGF2BP3, RBM47, SNRPN, YBX1, BMS1, HSP90AA1, HNRNPA2B1, SAP30BP, CCT4, PRKDC, TOP2B, ERAL1, TOP2A, HNRNPF, TJP1, CKAP5, NUP205, UPF1, TCOF1, CLTC, SRRM2, ACTL6A, ACTN4, LMNA, RPS6, HNRNPC, H4C11, RPL21, TMPO, MACROH2A1, HP1BP3, STAU1, HNRNPD, IQGAP1, TFB1M, PRPF19, SRSF5, MYO1D, COPA, RFC4, H1-2, P4HB, FLNB, MYH10, NIFK, TPR, SYNCRIP, DDX28, SNRNP200, SFPQ, SRSF2, VCP, RBM25, TUBB4B, RPS10, SNRPA, TCP1, ABO, HNRNPAB, KRT8, ANP32E, FXR1, YWHAZ, SPOUT1, RPS3A, RNMT, MYH9, U2SURP, NARS2, GTPBP6
